Paper: PMC11171213
Source: Rummagene, which extracts columns of genes from supplementary tables. Genes are given as human symbols even where the study used another organism, and not in the table's order.

Column: cancers-16-01949.nxml-Table_1-Gene
Genes (9): ARHGAP21 CHST3 CLIP4 DOCK7 FOXN2 MAML2 MRAS MTMR2 TRIM2
